Gene lists read by software from the paper's tables and supplementary files (Rummagene). Names were converted to human gene symbols, whatever the organism studied; row order is not kept.

Genes (2376): A1BG, A2M, A4GALT, ABCA1, ABCC3, ABCC4, ABCC9, ABHD11, ABHD14B, ABI2, ABI3BP, ABL2, ABTB1, ACAA2, ACADS, ACADVL, ACAN, ACKR3, ACSL4, ACSL5, ACTA2, ACTB, ACTG1, ACTG2, ACTN1, ACTN4, ACTR10, ACTR1A, ACVRL1, ADAM12, ADAM19, ADAMDEC1, ADAMTS1, ADAMTS12, ADAMTS16, ADAMTS2, ADAMTS4, ADAMTS6, ADAMTS9, ADAP2, ADCY3, ADD1, ADD3, ADGRA2, ADGRF5, ADH1C, ADH5, ADIRF, ADISSP, ADM, AEBP1, AFAP1, AFDN, AFF4, AFG3L2, AGR2, AGR3, AGRN, AGT, AGTRAP, AHCY, AHNAK, AK1, AKAP1, AKAP12, AKAP9, AKIRIN1, AKR1A1, AKR1B1, AKR7A2, ALDH18A1, ALDH1A1, ALDH1A3, ALDH2, ALDOA, AMD1, AMN, AMOTL2, ANAPC11, ANG, ANGPT2, ANGPTL2, ANGPTL4, ANKH, ANKRD10, ANKRD28, ANO1, ANOS1, ANP32A, ANP32B, ANTXR1, ANTXR2, ANXA1, ANXA11, ANXA2, ANXA4, ANXA5, ANXA6, ANXA7, AOC1, AOC3, AOPEP, AP1M2, AP2M1, AP2S1, AP3S1, APCDD1, APIP, APLP2, APOD, APOE, APOL1, APOLD1, APP, ARC, AREG, ARF1, ARF4, ARF5, ARFGAP1, ARFGAP3, ARGLU1, ARHGAP1, ARHGAP15, ARHGAP29, ARHGDIB, ARHGEF12, ARHGEF17, ARHGEF7, ARID5A, ARID5B, ARL1, ARL2, ARL2BP, ARL4A, ARL4C, ARL6IP1, ARL6IP4, ARL6IP5, ARLN, ARMCX3, ARPC1A, ARPC2, ARPC3, ARPC4, ARPC5, ARRDC3, ARSA, ARSI, ASAH1, ASAP1, ASCL2, ASL, ASPH, ASPN, ASS1, ATF3, ATF4, ATOX1, ATP10B, ATP13A3, ATP1A1, ATP1B1, ATP1B3, ATP2B1, ATP2B4, ATP2C2, ATP5F1A, ATP5F1B, ATP5F1C, ATP5F1D, ATP5F1E, ATP5IF1, ATP5MC1, ATP5MC2, ATP5MC3, ATP5ME, ATP5MF, ATP5MG, ATP5MJ, ATP5MK, ATP5PB, ATP5PD, ATP5PF, ATP5PO, ATP6AP1, ATP6AP2, ATP6V0D1, ATP6V0E1, ATP6V1E1, ATP8B1, ATRAID, ATRX, ATXN1, AURKAIP1, AVPI1, AXL, B2M, B3GNT2, B3GNT7, B4GALT1, BAG1, BAG2, BAG3, BAIAP2, BANF1, BASP1, BAX, BAZ2B, BBLN, BBX, BCAM, BCAP29, BCAP31, BCAT1, BCL3, BDH2, BDKRB1, BEX3, BGN, BHLHE40, BHLHE41, BICC1, BIK, BIRC3, BLOC1S1, BMP1, BMP4, BMPR2, BNC2, BNIP2, BNIP3, BNIP3L, BOC, BOD1L1, BRD2, BRI3, BRK1, BSG, BST2, BTF3, BTG1, BTG2, BUD23, C11orf96, C12orf57, C19orf33, C1D, C1QBP, C1QTNF1, C1QTNF3, C1QTNF6, C1R, C1S, C1orf122, C1orf54, C2, C3, C5orf15, C5orf24, C5orf46, C8orf33, C9orf152, CA12, CALD1, CALM1, CALM2, CALM3, CALR, CALU, CAMK2N1, CAMLG, CANX, CAP1, CAPG, CAPN2, CAPZA2, CAPZB, CARD16, CARHSP1, CASP4, CAV1, CAV2, CAVIN1, CAVIN3, CBR1, CBX3, CBX5, CBX6, CCDC102B, CCDC107, CCDC14, CCDC186, CCDC3, CCDC71L, CCDC80, CCDC85B, CCL11, CCL2, CCL3, CCL4, CCN1, CCN2, CCN4, CCND1, CCNG1, CCNI, CCNL1, CCPG1, CCT3, CCT6A, CCT8, CD151, CD200, CD24, CD248, CD276, CD320, CD44, CD46, CD55, CD59, CD63, CD74, CD81, CD82, CD9, CD99, CDC42BPA, CDC42EP1, CDC42EP2, CDC42EP5, CDC42SE2, CDC50A, CDC5L, CDCA7, CDH1, CDH11, CDH13, CDH17, CDH6, CDIPT, CDK2AP2, CDKN1A, CDKN1B, CDKN2B, CDV3, CDX1, CDX2, CEACAM5, CEBPB, CEBPD, CELF2, CENPW, CERCAM, CERS6, CES2, CFB, CFD, CFH, CFI, CFL1, CFL2, CFTR, CH25H, CHCHD10, CHCHD7, CHD2, CHD3, CHD9, CHI3L1, CHIC2, CHMP2A, CHMP4A, CHMP5, CHN1, CHPF, CHPF2, CHPT1, CHST15, CHSY1, CHURC1, CIAO2A, CILP2, CIMAP1B, CIRSR, CISD1, CISD2, CISD3, CITED2, CKAP4, CKB, CKLF, CKS2, CLCF1, CLCN3, CLDN1, CLDN3, CLDN4, CLDN7, CLEC11A, CLEC2B, CLIC1, CLIC4, CLMP, CLNS1A, CLTA, CLTB, CLU, CMAS, CMBL, CMIP, CMPK1, CMTM3, CMTM6, CNBP, CNDP2, CNIH1, CNN1, CNN2, CNN3, CNPY2, CNPY4, CNRIP1, COA3, COBLL1, COL10A1, COL11A1, COL12A1, COL14A1, COL15A1, COL16A1, COL18A1, COL1A1, COL1A2, COL27A1, COL3A1, COL4A1, COL4A2, COL5A1, COL5A2, COL5A3, COL6A1, COL6A2, COL6A3, COL7A1, COL8A1, COL8A2, COLEC12, COLGALT1, COMMD1, COMMD4, COMMD6, COMP, COMT, COPB2, COPE, COPG1, COPS6, COPS9, COPZ2, CORO1C, COX14, COX17, COX20, COX4I1, COX4I2, COX5A, COX5B, COX6A1, COX6B1, COX6C, COX7A1, COX7A2, COX7B, COX7C, COX8A, COXFA4, COXFA4L2, COXFA4L3, CPD, CPE, CPED1, CPM, CPQ, CPXM1, CRABP2, CRACR2B, CREB3L1, CREB3L2, CREB5, CREBRF, CRELD2, CREM, CRIM1, CRIP1, CRIP2, CRISPLD2, CRLS1, CRTAP, CRYAB, CSDE1, CSF1, CSGALNACT2, CSNK1E, CSPG4, CSRNP1, CSRP1, CSRP2, CST3, CSTB, CTDSP2, CTDSPL, CTHRC1, CTNNA1, CTNNAL1, CTNNB1, CTSA, CTSB, CTSC, CTSD, CTSF, CTSH, CTSK, CTSL, CTSO, CTSS, CTSZ, CUX1, CXADR, CXCL1, CXCL12, CXCL14, CXCL2, CXCL3, CXCL5, CXCL6, CXCL8, CXCR4, CYB5A, CYB5R3, CYBA, CYBRD1, CYC1, CYCS, CYGB, CYP1B1, CYP3A5, CYSTM1, DAB2, DAD1, DAP, DAPK3, DBI, DBN1, DBNL, DCAF7, DCBLD1, DCBLD2, DCN, DCTN6, DCTPP1, DCUN1D5, DDAH2, DDIT3, DDIT4, DDR1, DDR2, DDX17, DDX21, DDX24, DDX27, DDX5, DEGS1, DEK, DENND2B, DEPP1, DES, DESI2, DGCR6L, DHRS3, DHRS7, DIO2, DKC1, DKK3, DLC1, DLL1, DMAC1, DMKN, DNAJA1, DNAJB4, DNAJC1, DNAJC15, DNAJC8, DNPH1, DOK5, DPP7, DPT, DPY30, DPYSL3, DRAM1, DSC2, DSE, DSG2, DSP, DSTN, DUSP1, DUSP14, DUSP2, DUSP5, DUSP6, DUT, DYNC1H1, DYNC1I2, DYNLL1, DYNLRB1, DYNLT1, EBF1, EBP, ECE1, ECH1, ECHDC1, ECHDC2, ECHS1, ECM1, ECM2, EDF1, EDIL3, EDNRA, EDNRB, EEA1, EEF1A1, EEF1B2, EEF1D, EEF1G, EEF2, EFEMP1, EFEMP2, EFHD1, EFNA1, EGFL6, EGFLAM, EGFR, EGR1, EGR3, EHD1, EHD2, EHF, EI24, EID1, EIF1, EIF1AX, EIF1AY, EIF2A, EIF3D, EIF3E, EIF3F, EIF3H, EIF3K, EIF3L, EIF4A1, EIF4E2, EIF5, EIF5A, EIF6, ELAPOR1, ELAPOR2, ELF1, ELF2, ELF3, ELL2, ELN, ELOB, ELOC, ELOVL5, ELP5, EMC2, EMC7, EMID1, EMILIN1, EMP1, EMP2, EMP3, ENAH, ENC1, ENG, ENO1, ENO2, ENPEP, ENTPD1, ENTPD6, EPAS1, EPB41L2, EPCAM, EPDR1, EPHB2, EPHX1, EPHX2, EPS8, EPS8L2, EPS8L3, EPSTI1, EPYC, ERBB3, ERGIC1, ERGIC3, ERH, ERICH1, ERLEC1, ERN1, ERP44, ERRFI1, ESAM, ESD, ESF1, ESYT2, ETFB, ETS1, ETS2, ETV1, EVA1A, EVA1B, EVL, EZR, F2R, F3, FAAP20, FABP5, FADS3, FAM114A1, FAM13C, FAM162A, FAM162B, FAM174C, FAM177A1, FAM180A, FAM20C, FAM229B, FAM32A, FAM3C, FAM3D, FAM50A, FAM89B, FAP, FARP1, FAT1, FAU, FBH1, FBL, FBLIM1, FBLN1, FBLN2, FBLN5, FBN1, FBXO21, FBXO32, FBXW5, FCGRT, FDPS, FERMT1, FERMT2, FGF7, FGFR1, FHL1, FHL2, FHL3, FIBIN, FILIP1, FILIP1L, FIP1L1, FKBP10, FKBP11, FKBP14, FKBP4, FKBP5, FKBP7, FKBP9, FLNA, FLNB, FLNC, FLOT1, FLRT2, FLYWCH2, FMOD, FN1, FNDC1, FNDC3B, FOS, FOSB, FOSL1, FOXF1, FOXF2, FOXN3, FOXO1, FOXO3, FOXP1, FOXS1, FRMD6, FRZB, FSCN1, FSTL1, FSTL3, FTH1, FTL, FUCA2, FXYD1, FXYD3, FXYD5, FXYD6, FYN, FZD1, G0S2, GABARAP, GABARAPL1, GADD45A, GADD45B, GADD45GIP1, GALNS, GALNT1, GALNT3, GAMT, GANAB, GAPDH, GAS1, GAS7, GASK1B, GATA6, GBP2, GCC2, GDE1, GDF15, GEM, GFPT2, GGCT, GGH, GGT5, GHITM, GINM1, GJA1, GJA4, GJB2, GJC1, GLG1, GLIPR1, GLIPR2, GLIS3, GLOD4, GLRX5, GLT8D1, GLT8D2, GLUL, GMDS, GMFG, GMNN, GNAI2, GNAS, GNB1, GNB2, GNB4, GNG11, GNG5, GNL3, GNPTG, GOLGA2, GOLGA4, GOLIM4, GOLM1, GOLM2, GOLT1B, GOPC, GPC1, GPC6, GPNMB, GPR15LG, GPR160, GPRC5A, GPX1, GPX2, GPX3, GPX4, GPX7, GPX8, GRAMD1A, GREM1, GRINA, GRK5, GRN, GSDMD, GSN, GSTK1, GSTM3, GSTO1, GTF2I, GUCY1A1, GUCY1A2, GUCY1B1, GUK1, GUSB, GYG1, GYPC, H1-0, H1-10, H2AJ, H2AZ1, H3-3A, H3-3B, H4C3, HACD3, HACD4, HADH, HAPLN3, HAS1, HCFC1R1, HDAC1, HDAC7, HDHD3, HDLBP, HEBP1, HEG1, HEPH, HERPUD1, HES1, HES4, HEXA, HEXB, HEXIM1, HEYL, HIF1A, HIGD1B, HIGD2A, HILPDA, HINT1, HINT2, HIP1, HIPK2, HLA-A, HLA-B, HLA-C, HLA-DRA, HLA-DRB1, HLA-E, HLA-F, HM13, HMG20B, HMGA1, HMGB1, HMGB2, HMGCS2, HMGN1, HMGN2, HMGN3, HNRNPA0, HNRNPA1, HNRNPA2B1, HNRNPDL, HNRNPH2, HNRNPH3, HNRNPM, HOOK2, HOPX, HOXB13, HOXB2, HOXB7, HPCAL1, HPRT1, HSBP1L1, HSD11B1, HSD17B11, HSD17B12, HSD17B2, HSD17B6, HSP90AA1, HSP90AB1, HSP90B1, HSPA1A, HSPA1B, HSPA2, HSPA5, HSPA8, HSPA9, HSPB1, HSPB6, HSPB8, HSPD1, HSPG2, HSPH1, HTRA1, HTRA3, IAH1, ICA1, ICAM1, ID1, ID2, ID3, ID4, IDH1, IDH2, IDH3G, IER2, IER3, IER5L, IFI16, IFI27, IFI27L2, IFITM1, IFITM2, IFITM3, IFNGR1, IFNGR2, IFRD1, IFT172, IFT20, IGF1, IGF2, IGF2BP2, IGF2R, IGFBP2, IGFBP3, IGFBP4, IGFBP5, IGFBP6, IGFBP7, IGFL2, IK, IKBIP, IL11, IL15RA, IL1R1, IL32, IL6, IL6ST, IL7R, ILK, IMPA2, IMPDH2, INAFM1, INHBA, INPP4B, INSIG1, INSR, IRAG1, IRF1, IRF2BP2, IRS1, ISCU, ISG15, ISG20, ISLR, ISYNA1, ITGA1, ITGA11, ITGA5, ITGA6, ITGA7, ITGAV, ITGB1, ITGB1BP1, ITGB5, ITGBL1, ITIH5, ITM2B, ITM2C, ITPR2, ITPRIPL2, JAG1, JAK1, JCHAIN, JOSD2, JPT1, JTB, JUN, JUNB, JUND, JUP, KANK2, KCNE4, KCNJ8, KCNK1, KCNMB1, KCNN4, KCNS3, KCTD12, KDELR1, KDELR2, KDELR3, KDM6B, KHDRBS1, KIAA0040, KIAA0930, KIAA1217, KIFC3, KLF13, KLF2, KLF3, KLF4, KLF5, KLF6, KLF9, KLHDC2, KLHL5, KMT2E, KNOP1, KREMEN1, KRT18, KRT19, KRT8, KRTCAP2, KRTCAP3, LAD1, LAMA4, LAMA5, LAMB1, LAMB2, LAMC1, LAMP1, LAMP2, LAMTOR2, LAMTOR4, LAP3, LAPTM4A, LARP7, LASP1, LBH, LBR, LCN2, LDHA, LDHB, LDLR, LEF1, LEFTY1, LEPROT, LGALS1, LGALS2, LGALS3, LGALS3BP, LGALS4, LGALS9, LGI4, LGMN, LGR4, LHFPL2, LHFPL6, LIF, LIMA1, LIMS1, LIPA, LIPH, LITAF, LIX1L, LLGL2, LMAN1, LMCD1, LMF2, LMNA, LMO4, LMO7, LMOD1, LOX, LOXL1, LOXL2, LPP, LRATD1, LRP1, LRP10, LRPAP1, LRRC15, LRRC32, LRRC59, LRRFIP1, LSAMP, LSM2, LSM4, LSM5, LSP1, LSR, LTBP1, LTBP2, LTBP3, LTBP4, LUM, LURAP1L, LXN, LY6E, LYZ, MACF1, MACROH2A1, MAF, MAFB, MAFF, MAGED1, MAGED2, MAGEF1, MAGEH1, MAGOHB, MAL2, MAN1A1, MAN1B1, MAN2A1, MANF, MAOA, MAP1A, MAP1B, MAP1LC3A, MAP1LC3B, MAP2K1, MAP2K2, MAP2K3, MAP3K7CL, MAP3K8, MAP4, MAP4K4, MAP4K5, MAPK13, MAPRE2, MARCHF3, MARCKS, MARCKSL1, MARVELD1, MAT2B, MCAM, MCL1, MCRIP1, MCRIP2, MCUB, MDFI, MDH1, MDH2, MDK, MDM4, MECOM, MED4, MEDAG, MEF2C, MEF2D, MEIS2, MESD, MEST, METTL26, METTL5, MFAP2, MFAP4, MFAP5, MFGE8, MGAT1, MGLL, MGP, MGST1, MGST2, MGST3, MICAL2, MICOS13, MICU1, MIER1, MIF, MINDY2, MISP, MITF, MKRN1, MLEC, MLF1, MLXIP, MME, MMP1, MMP11, MMP14, MMP19, MMP2, MMP23B, MMP24OS, MMP3, MOB4, MORF4L1, MORF4L2, MOXD1, MPC2, MPG, MPHOSPH6, MPRIP, MPST, MPZL1, MRC2, MRGPRF, MRPL1, MRPL12, MRPL13, MRPL14, MRPL15, MRPL19, MRPL2, MRPL21, MRPL22, MRPL23, MRPL28, MRPL34, MRPL51, MRPL52, MRPS18B, MRPS18C, MRPS26, MRPS33, MRPS34, MRPS35, MSC, MSLN, MSN, MSRB3, MT1E, MT1F, MT1G, MT1M, MT1X, MT2A, MTCH1, MTDH, MTHFD2, MTIF3, MTSS1, MTX2, MUC1, MUC12, MUC13, MUC3A, MUC4, MVB12A, MVP, MXRA5, MXRA7, MXRA8, MYADM, MYB, MYC, MYDGF, MYH10, MYH11, MYH9, MYL12A, MYL12B, MYL6, MYL9, MYLIP, MYLK, MYO1B, MYO6, MYOF, MZT2A, NAB1, NABP1, NACA, NAMPT, NANS, NAP1L1, NAPA, NAPRT, NARF, NARS1, NAV1, NAXE, NBL1, NBR1, NCK2, NCOA7, NCOR1, NCOR2, NDFIP1, NDN, NDRG1, NDRG2, NDUFA1, NDUFA10, NDUFA11, NDUFA12, NDUFA13, NDUFA3, NDUFA6, NDUFA7, NDUFA9, NDUFAB1, NDUFAF3, NDUFAF8, NDUFB1, NDUFB10, NDUFB11, NDUFB2, NDUFB3, NDUFB4, NDUFB7, NDUFB8, NDUFB9, NDUFC1, NDUFC2, NDUFS2, NDUFS3, NDUFS6, NDUFS7, NDUFS8, NDUFV2, NDUFV3, NECTIN2, NEDD4L, NEDD9, NELFE, NES, NET1, NEURL1B, NEXN, NFASC, NFATC1, NFATC2, NFATC3, NFE2L1, NFIA, NFIB, NFIC, NFKB1, NFKBIA, NFKBIZ, NFU1, NFYB, NGF, NHERF2, NHP2, NIBAN2, NICOL1, NID1, NID2, NINJ1, NIPSNAP2, NMD3, NME3, NME4, NMT1, NNMT, NOP16, NOP53, NOTCH2, NOTCH3, NOX4, NPC2, NPM1, NPTN, NR2F1, NR2F2, NR3C1, NR4A1, NR4A2, NR4A3, NRBP1, NREP, NRP1, NRP2, NSD3, NSG1, NT5C3A, NT5DC2, NTM, NUAK1, NUBP2, NUCB1, NUCB2, NUCLEOLIN, NUDT14, NUDT4, NUPR1, NXN, NXPE4, OAF, OAZ2, OCIAD2, ODC1, OFD1, OGA, OGN, OLFM4, OLFML2A, OLFML2B, OLFML3, OS9, OSBPL1A, OSBPL9, OSMR, OSR1, OST4, OSTC, OSTF1, OSTM1, P3H1, P3H3, P3H4, P4HA1, P4HA2, P4HB, PA2G4, PABPC1, PAFAH1B1, PAFAH1B3, PAG1, PAIP1, PALLD, PAM, PAPPA, PAPSS1, PAPSS2, PARM1, PARP14, PARVA, PAWR, PBXIP1, PCBD1, PCBP1, PCDH18, PCDH7, PCMT1, PCNA, PCNP, PCOLCE, PDCD4, PDE1A, PDE3A, PDE5A, PDGFA, PDGFC, PDGFD, PDGFRA, PDGFRB, PDGFRL, PDHA1, PDHB, PDIA3, PDIA4, PDIA5, PDIA6, PDLIM1, PDLIM2, PDLIM3, PDLIM4, PDLIM5, PDLIM7, PDPN, PDXK, PDZD8, PDZK1IP1, PEA15, PEAK1, PEBP1, PELO, PERP, PET100, PFDN5, PFKL, PFN1, PFN2, PGAM1, PGF, PGK1, PGLS, PGM1, PGM3, PHACTR2, PHB1, PHC2, PHF14, PHF3, PHGR1, PHLDA1, PHLDA2, PHLDA3, PHLDB1, PHLDB2, PHPT1, PIEZO2, PIGR, PIH1D1, PIK3R1, PIM1, PIM3, PIN1, PIN4, PITX1, PKIG, PKM, PKN2, PKP2, PKP3, PLA2G2A, PLAAT4, PLAC9, PLAT, PLAU, PLAUR, PLBD1, PLD3, PLEC, PLEKHA5, PLEKHJ1, PLIN2, PLIN3, PLK2, PLK3, PLN, PLOD1, PLOD2, PLOD3, PLPP1, PLPP2, PLPP3, PLPP4, PLPP5, PLS3, PLTP, PLXDC1, PLXDC2, PLXNB2, PLXND1, PMAIP1, PMEPA1, PMP22, PNKD, PNRC1, PODN, PODNL1, POLE3, POLR1D, POLR1F, POLR2G, POLR2J3, POLR2K, POMP, POR, POSTN, PPA1, PPA2, PPDPF, PPFIBP1, PPIA, PPIB, PPIC, PPIL4, PPM1G, PPP1CC, PPP1R12A, PPP1R12B, PPP1R14A, PPP1R15A, PPP1R16A, PPP1R18, PPP1R1B, PPP1R7, PPT1, PPTC7, PRAC1, PRAF2, PRDM1, PRDX1, PRDX4, PRDX5, PRELP, PRKAR1A, PRKG1, PRNP, PROCR, PROS1, PRPF31, PRR13, PRR15L, PRRC1, PRRX1, PRSS23, PRSS3, PRSS8, PRXL2A, PRXL2C, PSAP, PSD3, PSMA1, PSMA2, PSMA3, PSMA4, PSMA5, PSMA7, PSMB1, PSMB10, PSMB2, PSMB3, PSMB4, PSMB5, PSMB6, PSMB8, PSMB9, PSMC1, PSMC3, PSMD4, PSMD8, PSMD9, PSME1, PSME2, PTCH1, PTEN, PTGDS, PTGER2, PTGER3, PTGES, PTGES2, PTGES3, PTGFRN, PTGIR, PTGIS, PTGS2, PTK2, PTK7, PTMA, PTMS, PTN, PTOV1, PTP4A1, PTP4A2, PTP4A3, PTPA, PTPN1, PTPN12, PTPN14, PTPRE, PTPRF, PTPRG, PTS, PTTG1IP, PXDN, PYCARD, PYCR1, PYURF, QKI, QPRT, QSOX1, QTRT1, RAB11B, RAB11FIP1, RAB1B, RAB23, RAB25, RAB2A, RAB31, RAB32, RAB34, RAB40B, RAB4A, RAB5C, RABAC1, RAC1, RAC2, RACK1, RAD50, RAI14, RALBP1, RAMP1, RAN, RANBP1, RAP1A, RAP1B, RARRES1, RARRES2, RASGRP2, RASL12, RASSF7, RBBP7, RBM42, RBM47, RBM8A, RBMS1, RBMX, RBP1, RBP4, RBPJ, RBPMS, RBX1, RCAN1, RCAN2, RCN1, RCN2, RCN3, REEP3, REEP5, REG4, REL, REPIN1, RERE, RERG, REXO2, RFK, RFLNA, RFLNB, RFTN1, RGCC, RGS10, RGS16, RGS2, RGS3, RGS4, RGS5, RHBDD2, RHEB, RHOA, RHOB, RHOBTB3, RHOC, RHOQ, RIC8A, RIN2, RNASET2, RND3, RNF114, RNF144A, RNF149, RNF181, RNF186, RNF187, RNF19B, RNF24, RNF43, RNF5, RNF7, RNH1, ROBO1, ROCK1, ROCK2, ROMO1, ROR1, RPN1, RPN2, RRAS, RRAS2, RRBP1, RSBN1L, RSL1D1, RSPO3, RSU1, RTL8A, RTL8C, RTN4, RTRAF, RUNX1, RUNX2, RWDD1, S100A10, S100A11, S100A13, S100A14, S100A16, S100A4, S100A6, S1PR3, SAMD11, SAMD4A, SARAF, SAT1, SATB2, SBDS, SCAND1, SCARB2, SCARF2, SCCPDH, SCOC, SCP2, SCPEP1, SDC1, SDC2, SDC4, SDCBP, SDF2L1, SDF4, SDHD, SEC11C, SEC22B, SEC23A, SEC24D, SEC31A, SEC61A1, SEC61B, SEC61G, SEC62, SEL1L, SELENBP1, SELENOF, SELENOH, SELENOK, SELENOM, SELENOP, SELENOS, SELENOT, SELENOW, SEM1, SEMA5A, SEPHS2, SEPTIN10, SEPTIN11, SEPTIN2, SEPTIN4, SEPTIN7, SEPTIN8, SEPTIN9, SERBP1, SERF2, SERINC1, SERINC2, SERINC3, SERINC5, SERP1, SERPINB1, SERPINB6, SERPINE1, SERPINE2, SERPINF1, SERPING1, SERPINH1, SERPINI1, SERTAD1, SETD5, SEZ6L2, SFN, SFRP1, SFRP2, SFRP4, SGCB, SGCD, SGCE, SGIP1, SGK1, SH3BGRL, SH3BGRL3, SH3D19, SH3PXD2A, SH3PXD2B, SH3YL1, SHC1, SHFL, SHISA5, SHMT2, SIRAL2, SKA2, SKI, SKIL, SKP1, SLBP, SLC12A2, SLC12A8, SLC16A1, SLC16A3, SLC19A2, SLC1A5, SLC20A1, SLC25A3, SLC25A37, SLC25A5, SLC25A6, SLC2A3, SLC35A3, SLC38A2, SLC38A5, SLC39A13, SLC39A14, SLC39A4, SLC39A5, SLC39A6, SLC44A1, SLC44A3, SLC44A4, SLC4A7, SLC66A3, SLC6A6, SLC75A1, SLCO3A1, SLIRP, SLIT3, SLMAP, SLPI, SMAD7, SMAGP, SMAP1, SMARCA1, SMARCB1, SMCO4, SMDT1, SMIM22, SMIM26, SMIM3, SMOC2, SMOX, SMPDL3A, SMS, SMTN, SNAI2, SNRPB2, SNRPD2, SNRPD3, SNRPE, SNRPF, SNX2, SNX3, SNX6, SOCS2, SOCS3, SOD2, SOD3, SORBS3, SORT1, SOX4, SOX6, SOX9, SPARC, SPARCL1, SPART, SPATS2L, SPCS1, SPCS2, SPECC1, SPHK1, SPIN1, SPINK1, SPINK4, SPINT1, SPINT2, SPOCK1, SPON1, SPON2, SPP1, SPRED1, SPRY1, SPSB1, SPTBN1, SPTSSA, SQOR, SQSTM1, SRGAP1, SRGN, SRI, SRPK1, SRPRA, SRPRB, SRPX, SRPX2, SRSF3, SRSF5, SSB, SSBP2, SSBP3, SSC5D, SSH1, SSNA1, SSPN, SSR2, SSR3, SSR4, SSRP1, ST13, ST14, ST3GAL1, STAP2, STARD10, STAT1, STAT2, STAT3, STEAP1, STEAP2, STK17A, STK17B, STK38L, STMN3, STMP1, STOM, STOML2, STT3A, STX8, SUCLG1, SUCLG2, SUGCT, SUGT1, SULF1, SULF2, SUMO1, SUMO3, SURF4, SUSD6, SVIL, SVIP, SYDE1, SYF2, SYNE1, SYNE2, SYNGR2, SYNJ2BP, SYNPO2, SYPL1, SYTL2, TACC1, TAF1D, TAGLN, TAGLN2, TALDO1, TAOK3, TAPBP, TAX1BP3, TBC1D1, TBCB, TBX2, TC2N, TCEA2, TCEA3, TCEAL2, TCEAL3, TCEAL4, TCEAL9, TCF21, TCF4, TCIM, TDP2, TEAD1, TECR, TENT5A, TFF1, TFF3, TFPI, TFPI2, TGFB1, TGFB1I1, TGFBI, TGFBR1, TGFBR2, TGIF1, TGM2, THAP2, THBS1, THBS2, THOC7, THY1, TIA1, TIMM13, TIMM17B, TIMP1, TIMP2, TIMP3, TINAGL1, TLE5, TLK1, TLN1, TM2D3, TM4SF1, TM9SF2, TMBIM4, TMBIM6, TMC4, TMC5, TMCO1, TMED10, TMED2, TMED3, TMED9, TMEM106C, TMEM109, TMEM119, TMEM132A, TMEM141, TMEM14B, TMEM158, TMEM165, TMEM167A, TMEM176A, TMEM176B, TMEM204, TMEM208, TMEM219, TMEM258, TMEM45A, TMEM47, TMEM50A, TMEM54, TMEM59, TMEM63A, TMEM98, TMEM9B, TMOD3, TMPRSS2, TMSB10, TMSB4X, TMT1A, TNC, TNFAIP2, TNFAIP3, TNFAIP6, TNFAIP8, TNFRSF12A, TNFRSF14, TNFRSF1A, TNFSF10, TNIP2, TNRC6B, TNS1, TNS3, TOB1, TOM1, TOMM7, TOP1, TP53I13, TPBG, TPD52, TPD52L1, TPGS1, TPI1, TPM1, TPM2, TPM3, TPM4, TPMT, TPPP3, TPST1, TPT1, TRABD2A, TRAPPC6A, TRIB1, TRIM2, TRIM28, TRIO, TRIP6, TRIR, TRMT112, TRPA1, TRPM4, TSC22D1, TSC22D2, TSC22D3, TSG101, TSHZ2, TSKU, TSLIG1, TSPAN1, TSPAN13, TSPAN15, TSPAN2, TSPAN3, TSPAN33, TSPAN4, TSPAN6, TSPAN8, TSPAN9, TSPO, TSTD1, TTC19, TTC3, TTC39C, TTYH3, TUBA1A, TUBA1B, TUBA1C, TUBA4A, TUBB, TUBB2A, TUBB4B, TUBB6, TUSC3, TWF1, TWF2, TWIST1, TWIST2, TWSG1, TXN, TXNDC15, TXNDC17, TXNIP, TXNL1, TYMP, UACA, UAP1, UBA2, UBA52, UBA6, UBB, UBE2B, UBE2E1, UBE2E2, UBE2E3, UBE2L6, UBL5, UBXN1, UBXN4, UGCG, UGDH, UGP2, UNC5B, UPF2, UQCR10, UQCR11, UQCRB, UQCRC1, UQCRC2, UQCRFS1, UQCRH, UQCRQ, USH1C, USP22, USP53, UTRN, UXT, VAMP5, VAMP8, VASN, VASP, VAT1, VCAM1, VCAN, VCL, VCP, VDAC1, VDAC2, VDAC3, VEGFA, VGLL3, VGLL4, VIL1, VIM, VKORC1, VMP1, VPS25, VPS28, VPS29, VSIG2, VSTM4, WARS1, WASF2, WASL, WDR1, WDR26, WDR45B, WDR83OS, WEE1, WFDC1, WFDC2, WIPF1, WLS, WNT2, WNT5A, WSB1, WT1, WTAP, WWTR1, XRCC5, XRCC6, YAP1, YBX1, YBX3, YIF1A, YIPF3, YPEL2, YPEL3, YWHAB, YWHAE, YWHAH, YWHAZ, ZBTB20, ZBTB38, ZC3H11A, ZC3H12A, ZCCHC24, ZEB1, ZEB2, ZFAND5, ZFHX3, ZFHX4, ZFP36, ZFP36L1, ZFP36L2, ZKSCAN1, ZMAT3, ZMIZ1, ZNF22, ZNF292, ZNF503, ZNF580, ZNF703, ZYX
Column: 262_2025_4027_MOESM5_ESM.xlsx-Fibroblast-Supplementary_Table_1-6_Marker_genes_for_fibroblast_cell_clusters

Genes (747): A2M, ABHD17A, ACADM, ACADVL, ACBD6, ACE, ACIN1, ACKR1, ACLY, ACSL3, ACTB, ACTR3, ADAM10, ADAM9, ADAMTS1, ADAMTS4, ADD3, ADGRF5, ADGRG1, ADGRL2, ADGRL4, ADIPOR1, ADIRF, ADM, AFAP1L1, AKAP13, ALDH9A1, ANGPT2, ANGPTL2, ANKRD11, ANXA6, APLP2, APOLD1, APP, ARCN1, ARHGAP18, ARHGAP29, ARHGAP5, ARHGDIB, ARHGEF1, ARHGEF12, ARHGEF2, ARL15, ARL2BP, ARL4A, ARL5A, ARL8B, ARPC5, ASAP1, ASAP2, ATG3, ATP13A3, ATP2B4, ATP2C1, ATP5F1E, ATP6AP1, ATP6AP2, AZIN1, B4GALT1, BAG3, BAZ1B, BCAP29, BEX3, BGN, BNIP2, BOD1L1, BTF3, C5orf24, C6orf89, C9orf78, CA2, CALD1, CALM1, CALR, CALU, CANX, CAP1, CAPN2, CAPRIN1, CAPZA2, CASKIN2, CAVIN1, CAVIN3, CBL, CBX1, CCDC69, CCDC85B, CCL2, CCND1, CCND2, CCNDBP1, CCT6A, CD276, CD2AP, CD34, CD40, CD46, CD58, CD59, CD74, CD9, CD93, CDC42BPA, CDC42BPB, CDC42EP1, CDH13, CDH5, CDK17, CDK2AP1, CDS2, CENPB, CEP170, CEP350, CHCHD10, CHD1, CHD3, CLIC4, CLPTM1, CLSTN1, CLTC, CLU, CMTM6, CNKSR3, CNOT6L, COL12A1, COL15A1, COL18A1, COL1A1, COL1A2, COL3A1, COL4A1, COL4A2, COL5A2, COLGALT1, COMT, COPA, COPB1, COPB2, CPNE2, CPSF6, CRIM1, CRIPT, CRYBG3, CSDE1, CSGALNACT1, CSNK1A1, CSRP1, CST3, CTNNA1, CTNNB1, CTNNBIP1, CXCL12, CXCR4, CYB5R3, CYFIP1, CYYR1, DAB2, DAB2IP, DARS1, DCAF7, DCHS1, DCTN1, DDOST, DDT, DDX1, DENND11, DGKD, DGKH, DHX29, DIAPH2, DICER1, DLL4, DNAJC1, DNMT1, DOCK6, DOCK9, DPYSL2, DPYSL3, DUSP23, DYNC1H1, DYNLT3, DYSF, E2F4, EDN1, EEF1A1, EEF1B2, EEF1D, EFCAB14, EFEMP2, EFNA1, EFNB1, EFNB2, EGFL7, EGLN1, EHD4, EIF1, EIF2AK1, EIF4EBP1, EIF4G1, EIF4G3, EMCN, EML3, ENG, ENY2, EPAS1, EPB41L2, EPRS1, ERC1, ERLEC1, ESAM, ESM1, ETS1, EVA1B, EXOC3L1, EXOSC4, F11R, F2R, F2RL3, FAM114A1, FAM120A, FAU, FBLIM1, FBXO7, FCN3, FDPS, FERMT2, FHL3, FHOD1, FILIP1, FILIP1L, FLNA, FLT1, FLT4, FMNL3, FNBP1L, FNDC3B, FRMD8, FSCN1, FTH1, FTL, FURIN, FXYD5, FYN, FYTTD1, FZD4, GALNT18, GAS6, GCC2, GDI1, GGNBP2, GIMAP8, GJA4, GLG1, GLS, GMFG, GNA11, GNAI1, GNB2, GOLGA2, GOLGA3, GOLGB1, GOLIM4, GPR4, GPRC5B, GRAMD1A, GRB10, GRPEL2, GRSF1, GSN, GYPC, H1-0, H4C3, HACD3, HAPLN3, HDAC1, HDAC2, HDAC7, HDLBP, HECTD1, HECW2, HERC1, HERC2, HES4, HEY1, HLA-DMA, HLA-DPA1, HLA-DPB1, HLA-DRA, HLA-DRB1, HLA-DRB5, HLX, HM13, HMGN3, HMOX2, HNRNPU, HOOK3, HSPA12B, HSPA1B, HSPG2, HSPH1, HTRA1, IARS2, ICAM1, ICAM2, ID2, IDH2, IER3, IER3IP1, IFI27, IFITM3, IFNGR1, IGFBP2, IGFBP3, IGFBP7, IK, IL32, IL33, IL4R, ILK, INHBB, INSR, INTS6, IQGAP1, IQSEC1, ITGA1, ITGA5, ITGA6, ITGB1, ITIH5, ITPRIP, ITPRIPL2, ITSN2, IVNS1ABP, JAG1, JAG2, JAK1, JAM3, JCAD, JCHAIN, JUP, KANK3, KARS1, KCNN3, KDR, KIDINS220, KIFC3, KITLG, KLF3, KLHDC3, KLHL5, KMT2A, KPNA6, LAMA4, LAMB1, LAMC1, LAMTOR1, LAPTM4B, LAPTM5, LARS1, LASP1, LAYN, LBH, LDHA, LIMA1, LIPA, LMAN1, LOXL2, LPGAT1, LPP, LRRC32, LRRC8A, LRRFIP1, LUZP1, LXN, LY6E, LYN, MACF1, MAGED1, MAGED2, MAGI1, MAP1B, MAP1S, MAP4, MAP4K4, MAP4K5, MAP7D1, MATN2, MAZ, MBD3, MCAM, MCF2L, MDH1, MDM4, MECOM, MED15, MEF2A, MFGE8, MGAT1, MGLL, MLEC, MMP14, MMP2, MMRN2, MPZL1, MRPL16, MRPL17, MRPL18, MRPL41, MRPL57, MSN, MTDH, MTX2, MXD4, MYADM, MYCT1, MYH9, MYL9, MYLK, MYO10, MYO1B, MYO1C, MYO1E, MYO6, NACA, NANS, NAV1, NCKAP1, NCOA7, NCOR1, NDFIP1, NDST1, NDUFA7, NDUFS3, NDUFS7, NECTIN2, NEMF, NES, NFKBIA, NHERF2, NIBAN2, NID1, NID2, NIPBL, NNMT, NOL4L, NOP53, NOTCH1, NOTCH4, NPC2, NPR1, NRDC, NRP1, NRP2, NUCLEOLIN, NUDT4, NUMA1, OAF, OAZ2, OSBPL8, OSTM1, P3H1, P4HB, PAFAH1B1, PAK2, PAPOLA, PCDH1, PCDH12, PCDH17, PCMTD1, PCNA, PCNP, PDCD2, PDE8A, PDGFA, PDGFB, PDIA3, PDLIM1, PDXDC1, PEA15, PELI1, PFDN5, PGF, PGM2, PGM2L1, PHACTR2, PHF3, PHLDA2, PHLDB1, PIK3R3, PIN1, PINK1, PITPNC1, PKIG, PLAU, PLCB1, PLCG1, PLEKHA1, PLPP1, PLPP3, PLS3, PLVAP, PLXNA2, PLXND1, PMEPA1, PODXL, POLR2E, POSTN, PPP1CA, PPP1CB, PPP4R3A, PPT1, PRCP, PREX1, PRKAA1, PRKAR1A, PRKAR2A, PRKD2, PRKDC, PRMT1, PROS1, PSMB6, PSMD8, PTBP3, PTK2, PTP4A3, PTPN11, PTPRB, PTPRG, PTPRK, PTPRM, PWP1, PXDC1, PXDN, RAB14, RAB1B, RAB2A, RAB31, RAB6A, RACK1, RAD21, RALA, RAMP3, RANBP2, RAP1B, RAPGEF1, RAPGEF2, RAPGEF3, RARA, RASAL2, RASGRF2, RASGRP3, RASIP1, RBFOX2, RBM17, RBMS1, RBPMS, RCAN2, RDX, REEP3, RERE, REST, RFLNB, RFTN1, RGCC, RGS3, RHOB, RNASE1, RND1, RNF149, RNF19A, ROBO4, ROCK1, ROCK2, RSU1, S100A10, S100A13, S100A4, S100A6, SAE1, SAP30BP, SCAND1, SCARF1, SDCBP, SDF4, SEC13, SEC14L1, SEC31A, SEL1L, SELE, SELP, SEPTIN11, SERF2, SERINC1, SERPINH1, SESTD1, SET, SF3A1, SF3B1, SGCB, SGK1, SH2B3, SH2D3C, SH3BGRL3, SH3KBP1, SH3PXD2A, SH3TC1, SHANK3, SHE, SHISA5, SIPA1, SIPA1L2, SKI, SLC1A5, SLC25A24, SLC25A6, SLC27A3, SLC38A10, SLC44A2, SMAD2, SMAP1, SMARCA2, SMARCA4, SMARCA5, SMC3, SMCHD1, SNCG, SNRK, SNRNP200, SNRPC, SNX6, SNX9, SORBS3, SOS1, SOX18, SPARC, SPATS2L, SPRY1, SPRY4, SPTBN1, SSR2, STAU1, STOM, STRN4, STT3B, SVIL, SWAP70, SYNE2, SYNPO, TACC1, TADA3, TAGLN, TANC1, TAOK1, TARDBP, TBC1D1, TCIRG1, TERF2IP, TGFB1, TGFB1I1, THBS1, THY1, TIA1, TIE1, TIMP1, TIMP2, TIMP3, TIPE1, TLE5, TLN1, TM4SF1, TM4SF18, TMEM14A, TMEM181, TMEM184B, TMEM204, TMEM47, TMEM88, TMEM9B, TMSB10, TMSB4X, TMX3, TMX4, TNFRSF4, TNPO1, TNS1, TNS2, TOR1AIP2, TP53I11, TPM1, TPM2, TPM4, TPR, TPT1, TRAPPC4, TRIM47, TRIP11, TRIR, TSC22D1, TSC22D3, TSPAN13, TSPAN14, TSPAN15, TSPAN7, TTC28, TTC3, TTYH3, TUSC3, TXNL1, UACA, UBA52, UBC, UBE2G2, UBE2J1, UBQLN1, UNC5B, UQCRB, UQCRFS1, USP34, UTRN, VASH1, VASP, VAT1, VCAM1, VCL, VCP, VOPP1, VWA1, WASF2, WDFY1, WDR1, XPO1, YES1, YIPF6, YWHAB, YWHAH, YWHAZ, ZBTB20, ZBTB38, ZC3H13, ZC3HAV1, ZEB1, ZFR, ZMYND11, ZNF106, ZNF148, ZNF385D, ZYX
Column: 262_2025_4027_MOESM5_ESM.xlsx-Endothelial_cells-Supplementary_Table_1-7_Marker_genes_for_endothelial_cell_clusters

Genes (7): AURKA, CCR7, FCRL3, HIKESHI, ICOS, IRF1, PRF1
Column: 262_2025_4027_MOESM6_ESM.xlsx-Sheet1-Unnamed_2

Genes (7): BUB1, CD226, CD27, CD8A, IFNG, P4HB, TCF7
Column: 262_2025_4027_MOESM6_ESM.xlsx-Sheet1-Unnamed_3

Genes (8): CCL2, CCL4, CCNB1, GNLY, LEF1, PRKCH, TNFRSF14, UBA52
Column: 262_2025_4027_MOESM6_ESM.xlsx-Sheet1-Unnamed_4

Genes (8): B2M, CCL3, CCND1, HLA-DQA1, MAPK1, NKG7, SELL, TNFRSF25
Column: 262_2025_4027_MOESM6_ESM.xlsx-Sheet1-Unnamed_5

Genes (7): CCL4, CCNE1, GZMB, GZMK, ITM2A, RPA2, TNFRSF9
Column: 262_2025_4027_MOESM6_ESM.xlsx-Sheet1-Unnamed_6

Genes (6): CD28, CXCL9, DEK, GZMA, RPA3, TIGIT
Column: 262_2025_4027_MOESM6_ESM.xlsx-Sheet1-Unnamed_7

Genes (5): CXCL10, E2F1, GZMH, ID3, TNRC6A
Column: 262_2025_4027_MOESM6_ESM.xlsx-Sheet1-Unnamed_8

Genes (6): CD44, FEN1, GBP2, ICOS, KLRK1, TNRC6B
Column: 262_2025_4027_MOESM6_ESM.xlsx-Sheet1-Unnamed_9

Genes (5): DUSP2, FOXM1, GZMK, PDCD1, TNRC6C
Column: 262_2025_4027_MOESM6_ESM.xlsx-Sheet1-Unnamed_10

Genes (6): H2AZ1, HLA-DMA, KLRB1, KLRD1, KLRK1, NUP210
Column: 262_2025_4027_MOESM6_ESM.xlsx-Sheet1-Unnamed_11

Genes (6): CTSW, HLA-DMB, HMGB2, HSPA1A, KLRD1, RBX1
Column: 262_2025_4027_MOESM6_ESM.xlsx-Sheet1-Unnamed_12

Genes (6): CST7, CTSW, HLA-DOA, MCM2, SRGN, UBB
Column: 262_2025_4027_MOESM6_ESM.xlsx-Sheet1-Unnamed_13

Genes (5): CX3CR1, HLA-DOB, MCM3, TNFRSF9, UBC
Column: 262_2025_4027_MOESM6_ESM.xlsx-Sheet1-Unnamed_14

Paper: PMC12033131 (part 3 of 3)
